Paper: PMC13672030
Gene lists read by software from the paper's tables and supplementary files (Rummagene). Names were converted to human gene symbols, whatever the organism studied; row order is not kept.

Column: Table8.csv--Unnamed_1
Genes (24): AR, BHLHE40, CEBPB, CREB1, CTCF, EGR1, ELF1, ERG, ETS1, ETV1, FLI1, FOSL2, FOXA1, GABPA, HOXB13, JUN, JUND, POLR2A, SPI1, STAT3, TBP, TEAD1, TEAD4, TF
